Source: Rummagene, which extracts columns of genes from supplementary tables. Genes are given as human symbols even where the study used another organism, and not in the table's order.

Genes (560): AACS, AASDHPPT, ABAT, ABITRAM, ACER3, ACHE, ACOX1, ACVRL1, ADAM17, ADAMTS9, ADGRL3, ADIPOQ, ADNP, ADRA1B, ADRB2, ADRB3, AEBP1, AGFG1, AHSG, AKAP6, AKR1B1, AKR1C2, AKT1, ALG10B, ANGPT1, ANKRD2, ANXA5, AP1AR, APC, APOA1, APOD, APOE, APRT, ARF6, ARHGAP31, ARL8A, ATF6, ATG14, ATP11B, ATP2A2, ATP2B4, BAMBI, BCL10, BCL2, BCL3, BDKRB1, BDKRB2, BMP10, BMP7, BMPER, BMPR2, BRINP2, BRSK2, BST2, BTLA, C1QA, C1QBP, C1QTNF9, CACNG5, CACUL1, CALCR, CALM3, CASP8, CASR, CAT, CAV3, CAVIN4, CCBE1, CCK, CCL25, CCNB3, CCR10, CD14, CD274, CD28, CD36, CD84, CDC14C, CDC20, CDT1, CEACAM1, CERS2, CHCHD10, CHP2, CLDN4, CLDN5, CLEC5A, COL6A1, COPA, CPAP, CPEB4, CPNE9, CPSF1, CREBRF, CREBZF, CSN3, CTSS, CTSW, CUL9, CXCL1, CYC1, CYP27B1, CYRIB, DAB2, DCN, DCST1, DCTN1, DDIT3, DEFB110, DELE1, DENND4B, DERL1, DGAT2, DGKI, DKK1, DLG1, DLL1, DLL4, DMAC2L, DMTN, DNAJC18, DNAJC30, DND1, DNMT3A, DPP4, DPYSL3, DRD4, DROSHA, DUSP19, DYNLT2B, ECM1, ECT2L, EDEM3, EGR2, EHD3, EIF4E, ELANE, EMX2, EPHA3, EPHA7, EPHB4, EPS15, ERBB2, ERCC5, ETS2, EXOSC10, EYA1, EZR, FABP1, FADD, FANCD2, FAP, FBXL12, FBXL6, FBXW11, FBXW7, FCGR2B, FES, FFAR2, FFAR4, FGF1, FGF10, FGFR1, FGR, FKBP8, FMR1, FOXL1, FOXN1, FPR1, FXN, FXYD4, FZD4, G6PD, GAA, GALNT11, GATA3, GCHFR, GDF10, GDF7, GDI1, GEN1, GFAP, GHRHR, GHRL, GLE1, GNAI1, GOLGA2, GOLGA4, GOLPH3, GPAM, GPD2, GPR150, GPR173, GPR180, GPR20, GPR65, GPRASP3, GRAMD4, GRIN1, GSN, GSTP1, GTF3C4, GTSE1, GUSB, HAUS7, HAVCR1, HDAC2, HDAC3, HDAC9, HELB, HEXB, HIF1A, HIP1, HLA-DRB3, HLA-G, HMGA2, HMOX1, HNRNPD, HOXD13, HPCA, HRH2, HSD17B2, HTRA2, IBSP, IFT52, IGF2, IL10, IL13, IL15, IL1A, IL1B, IL2, IL23R, IL38, ILK, INCA1, INPPL1, INTS7, IP6K1, IPO5, IRAK1, IRX4, ITGB2, ITPK1, JAK2, KANSL3, KAT2B, KCNAB3, KCNC1, KCNC2, KCNJ10, KCNJ4, KCNMB1, KCNQ1, KIF24, KIF26B, KNG1, KRT35, LAMA1, LAMB2, LAMTOR2, LARP1, LCK, LDHB, LGALS9, LIF, LIMS1, LMO3, LRRC8E, LSM14B, LUM, MAEL, MAG, MAGI2, MAGT1, MAP1B, MAP2, MAP2K3, MAP2K5, MAP3K14, MAP4K3, MAPK7, MAPK8IP1, MAPK9, MARVELD2, MATN3, MCEE, MCU, MDM2, MEN1, METTL21C, METTL25B, METTL4, MGAT5, MGST2, MIF, MINAR1, MKKS, MLH3, MLLT1, MLPH, MLST8, MORC2, MRPL40, MRPL44, MRPL58, MT-ND3, MT1A, MT1X, MTF1, MTF2, MTHFR, MTMR1, MTOR, MTTP, MUC20, MVD, MX2, MYO7A, MYOCD, NAA60, NAT8, NBN, NCK1, NCOA1, NCOA4, NCOR2, NCSTN, NEDD4, NGFR, NKX2-3, NLRP14, NLRP9, NOL6, NOP10, NOTCH2, NOVA1, NOVA2, NPM1, NPPB, NR1D1, NR1H4, NR4A2, NRG1, NRGN, NSMF, NT5C3A, NTMT1, NTRK1, NTSR1, NUP43, NUP58, NUPR2, OBP2A, OR2A12, OR2V1, OTUB2, PAK1, PAQR8, PARD3, PAXIP1, PCLO, PDK4, PDPK1, PDXP, PDZD7, PFKM, PFN2, PGAP1, PI3, PIF1, PIK3R5, PINK1, PINX1, PITPNM1, PKD2, PKMYT1, PLB1, PLCB1, PLCG2, PLRG1, PLXNB1, PNP, PODXL, POLB, POLR2B, POLR2D, PORCN, PPARA, PPFIA2, PPP2CA, PREX1, PRKCD, PRKD1, PRKG1, PRMT7, PRND, PRODH2, PROX1, PSEN1, PSMA1, PSMB5, PSMD10, PSMD13, PSMD8, PTGER2, PTGES2, PTGS2, PTPN22, PTPN6, PTPRA, PTPRO, PTPRR, PYCARD, RAD51, RAD54B, RAG1, RAG2, RARA, RASA1, RBFOX2, RBL2, RDH10, RGS3, RHEB, RHOA, RHOQ, RING1, RIPK1, RND3, RNF183, RNF214, RNF34, RNF4, ROCK2, RPGRIP1, RPS16, RRAGC, RTF1, S1PR1, SAA1, SCIMP, SDC4, SEC14L1, SELENOK, SEMA4A, SEMA7A, SEPHS1, SERBP1, SERPINE2, SERPINF1, SESN2, SETD2, SLAMF8, SLC10A4, SLC13A4, SLC1A1, SLC1A2, SLC27A6, SLC30A10, SLC39A10, SLC3A2, SLC8A1, SLK, SMAD5, SMPD1, SMURF1, SNW1, SNX9, SOX2, SPRED2, SPTBN4, SRC, SRF, SRPK2, SRSF4, SSH1, ST14, STAM, STC1, STIM1, STK16, STK39, STOX1, STRA6, SULF1, SYCP3, SYK, SYT11, SYT4, TARDBP, TBC1D25, TBX21, TCAF1, TCF7, TDRD1, TFRC, TGFB1, THBS1, THOC7, TK2, TLX3, TM6SF2, TMEM131L, TMEM14C, TMEM150C, TMEM259, TNFSF11, TNFSF8, TNRC6A, TOP2A, TP63, TPR, TPT1, TRIM2, TRIM21, TRIM29, TRIM34, TRIM52, TRPC1, TRPV6, TSG101, TSPY4, TTC21B, TULP4, TXN2, TYROBP, UBA6, UBE2E2, UBE2V2, UCP3, UGT1A1, UGT8, UHMK1, UNC13D, UPB1, UPK3A, UQCRB, USP14, USP50, UTRN, VASH1, VIP, VPS35, VSNL1, WAC, WDTC1, WFDC10A, WNT2B, WNT3A, WWTR1, XRN1, YWHAE, YY1, ZEB2, ZMYND8, ZNF207, ZNF335, ZNF746, ZSWIM4
Column: bt-30-1-98-supple2.xlsx-GO_BP-Unnamed_230

Genes (561): AANAT, ACSF2, ACSL4, ACSM3, ACVRL1, ADA2, ADAM17, ADGRL3, ADRA1A, ADRA2C, ADRB2, AJUBA, AKT1, AKT2, ALDH2, ALOX12, ALX1, AMBRA1, AMOT, ANXA1, ANXA4, ANXA6, AP2A1, AP3M1, APOE, APP, AQP11, ARHGAP44, ARSB, ASB2, ASIC2, ASIC3, ATAD2, ATG13, ATG5, ATP2B4, ATP6AP1, ATP6V0E2, ATR, AUNIP, AURKAIP1, AVPR2, AXIN2, B3GNT9, BABAM1, BABAM2, BCL2, BECN2, BIN1, BIRC7, BMP2, BMP4, BMPR1B, BMPR2, BRAF, BTRC, C3, CACNG4, CALM1, CAMK2B, CASP2, CAV2, CAVIN4, CBFB, CBR4, CCL1, CCL5, CCN1, CCND1, CCNY, CD27, CD320, CD40, CD40LG, CDC14B, CDC42EP4, CDK1, CDK5R1, CDK5RAP3, CENPT, CFAP100, CFLAR, CHCHD4, CHRNA9, CLASP2, CLDN17, CLEC4C, CNOT7, CNTN5, COL6A2, CORO7, CPT1A, CSF1, CSH2, CTC1, CTNNB1, CTSS, CTSZ, CXCL12, CXCL17, CXCL2, CXCL6, CYBA, CYP1A2, CYP26B1, CYP27B1, DACT1, DCX, DDX39B, DDX3X, DEFB112, DENND5A, DERL3, DGKQ, DICER1, DKK1, DLG2, DLG3, DMXL2, DNAI4, DNMT3B, DPP4, DPYSL3, DRD1, DRD2, DRD5, ECT2, EDN1, EHD2, EIF3K, EIF4EBP1, ELL3, EML3, ENDOG, ENHO, ENPP1, ENTPD8, EPHA1, EPHA2, EPHA5, EPHB2, EPHB6, EPPIN, ERBB4, ERCC2, ERFE, ETV3, EXOC4, EYA3, FBXL5, FBXO21, FFAR3, FGF2, FGF8, FGFBP1, FGFR3, FGG, FHOD1, FIS1, FLCN, FMO1, FOSL1, FOXF2, FOXJ1, FRZB, FSHB, FZD6, GALR1, GALR2, GAP43, GAS6, GATA4, GBA2, GCKR, GDI2, GFRAL, GH1, GHRL, GHSR, GJB3, GLP1R, GLUD1, GOLGA2, GPC1, GPI, GPM6A, GPR174, GPR18, GRIN2A, GRN, GTF3C3, GTPBP4, GYG1, HAMP, HAP1, HES1, HFE, HFM1, HIPK4, HLA-DRB4, HLA-G, HLX, HNRNPU, HP, HPN, HRC, HRNR, HS3ST5, HSF1, HTR1A, HTR3D, ICAM1, IFNA1, IFRD1, IFT74, IGF1R, IGFBP1, IKBKG, IL18, IL1B, IL1RN, IL20RB, IL23R, IL33, IL36R, IL4R, IL6ST, ILK, INPP5F, INS, INSIG1, INSIG2, IRAK2, ITGB3, ITGB7, ITPKA, JARID2, KCNA1, KCNC2, KCNG4, KCNJ11, KCNJ5, KCNQ1, KCNQ2, KIF16B, KIF18A, KIF27, KITLG, KMT2D, KNG1, KRI1, KRT1, LAG3, LAMTOR4, LARP1, LARS2, LCMT1, LDHC, LEP, LEPROTL1, LHX1, LMAN1, LONP2, LPGAT1, LPIN2, LRP4, MACC1, MACF1, MAP1B, MAP2, MAP2K4, MAP2K5, MAP2K6, MAP4K4, MAP6, MAPK1, MAPK13, MAPK14, MAPK6, MARK2, MCU, MED12, MELTF, MFAP2, MFF, MFSD2A, MGARP, MICB, MIER2, MINAR1, MLXIP, MMP12, MMP9, MRPL38, MT-ND4, MT1B, MTNR1B, MVK, MYC, MYO18A, NAA25, NACC2, NALF2, NCOA6, NDUFA1, NECAB3, NEDD4L, NEFH, NF1, NFATC2, NFKBID, NIPBL, NKX3-1, NKX6-3, NLRP10, NOD2, NOG, NOVA2, NPR1, NR1H4, NR4A3, NR6A1, NRAS, NRP1, NTF3, NTHL1, NUDT1, NUP62, OCRL, OGG1, OPRK1, OPRM1, OR2A1, OR2T1, OR8D4, OSBP, P2RX2, P2RX7, PACSIN3, PAK2, PAX7, PCSK9, PDE1B, PDX1, PGLYRP4, PIK3R4, PIN1, PINK1, PKD1, PKN2, PKP2, PLA2G1B, PLSCR1, PMEPA1, PML, POLR2C, POLR2E, POMK, POR, POTEE, PPARD, PPAT, PPFIA1, PPP3CA, PPT1, PRDM14, PRKAA1, PRKD2, PRKN, PRMT2, PRNP, PRXL2A, PSEN1, PSMB6, PSMC1, PSMD10, PSMD11, PSMD13, PSMD9, PSME1, PSMF1, PTGER4, PTH1R, PTK2, PTN, PTPN11, PTPRE, PTPRS, PUM2, PYCARD, PYDC2, PYGO2, QPCT, RAB23, RAB8A, RAC1, RAD52, RAG2, RAPGEF1, RARA, RASA2, RASSF2, RCHY1, RELA, RELN, RFTN1, RGMB, RGN, RGS4, RGS7BP, RHOA, RHOB, RHOF, RHOG, RHOJ, RIC8A, RIMBP3, RIPK4, RND2, RNF2, RNF20, RNF217, ROR2, RPS17, RS1, RTN4, RUNX1, RYR1, SAFB2, SAGE1, SASH1, SBNO2, SCAP, SCARA3, SELENOK, SELENOS, SERPINB1, SERPINB13, SERPINF1, SEZ6L, SFN, SH3BP1, SH3BP4, SHC1, SHPRH, SIPA1L1, SIX4, SLAMF1, SLAMF8, SLC1A3, SLC25A4, SLC25A5, SLC35D1, SLC38A6, SLC6A1, SLC8A2, SLC8A3, SLC9C2, SLCO4C1, SMAD7, SMARCB1, SMC3, SNAP25, SNCA, SOCS1, SOCS6, SOCS7, SOX17, SOX3, SPIRE1, SPTSSB, SRGAP1, SRSF5, SSBP3, SSH1, SSH3, STARD5, STK3, STOM, STOX1, SYNE2, SYNPO2, SYS1, SYT11, SYT7, TAC1, TAF1, TAF9, TAP1, TARBP2, TARDBP, TAS2R60, TBC1D20, TBC1D23, TCHP, TDRP, TGFB1, TGFB1I1, TGFB2, TIGD5, TLR9, TMBIM1, TMEM119, TMEM38B, TMPRSS6, TMSB4X, TMTC3, TNF, TNFSF11, TNFSF15, TNIP2, TNKS, TNR, TP53, TRA2A, TRAF2, TRAPPC6A, TRIP13, TRO, TSPY8, TTK, TTYH3, TXNDC17, TYR, UBA7, UBE2R2, UBR1, UBXN2A, UBXN6, UCHL1, UHMK1, UNG, UQCRC1, USF1, USP22, UTP18, VASP, VEGFA, VEGFD, VIPR1, VLDLR, WFDC6, WFS1, WNK1, WNT3A, WNT4, WNT5A, WNT9A, XPO4, YBEY, YBX1, YEATS2, YWHAE, ZBTB1, ZBTB20, ZBTB7C, ZC3H11A, ZC3H12D, ZEB1, ZNF335, ZPR1
Column: bt-30-1-98-supple2.xlsx-GO_BP-Unnamed_231

Genes (568): A1CF, ABCC8, ABLIM3, ACAD11, ACAT1, ACKR4, ACLY, ACP5, ACTA2, ACTN4, ADAMTS18, ADIPOQ, ADRA1A, ADRA2A, ADRB3, AFF4, AGRP, AGT, AJUBA, AKT2, ALDH1L2, ALKAL2, ALX4, AMOTL1, ANG, ANLN, ANXA5, APCS, APLN, ARFGAP1, ARG1, ARHGAP17, ARL2, ASF1A, ASPM, ASRGL1, ATP1A2, ATP6AP1, ATP6V0E2, ATP6V1A, AUP1, AVPI1, BAD, BAG6, BAK1, BAX, BBS12, BCL2, BCL2L1, BECN1, BHLHE41, BIRC2, BLOC1S2, BMP2, BMPR2, BRAF, BRCC3, BRI3, BTK, CACUL1, CADM1, CALM2, CAMK2D, CAMSAP2, CAMSAP3, CAPRIN2, CARD11, CASP8AP2, CAV3, CBFB, CC2D2A, CCL19, CCL2, CCN1, CCNE2, CCNY, CCS, CCT6A, CD40, CDC123, CDC14A, CDK5RAP3, CDY1, CEP290, CGN, CHD7, CHMP2B, CHMP4B, CLEC4D, CNOT1, CNOT10, COPB1, CORO1B, CPT1B, CRB2, CREB1, CRIPTO, CSF1R, CSHL1, CST11, CT45A6, CTDSP1, CTPS1, CTR9, CTSZ, CX3CR1, CXCL11, CXCL3, CYBA, CYBB, CYFIP1, CYFIP2, CYP1A1, CYP1B1, CYP4A11, DAB1, DACH1, DBF4B, DBNL, DDB1, DDIT3, DDX5, DECR1, DEFB113, DENND5A, DERL3, DHRS3, DLG3, DLG4, DMRTC2, DNAAF3, DPM2, DPP7, DPY19L2, DRD1, DRD2, DYNLT1, EGF, EID3, EIF4E, EIF4EBP2, ELAC1, EMC10, ENG, EPHA3, EPHA4, EPHB2, EPN2, EPPIN, EPS8, ERCC2, ERCC3, ERN1, ESR1, ETV6, EVL, F2RL3, F7, FABP3, FBXL4, FBXO7, FCGR2B, FFAR4, FGF10, FGF13, FGF23, FGF3, FGFR2, FGR, FIS1, FKBP1A, FLCN, FLG2, FMR1, FN1, FOXC1, FOXC2, FOXL2, FOXO1, FOXP1, FPGS, FSHR, FXN, FYCO1, FZD1, FZD7, FZR1, GABRR3, GALR1, GANAB, GATA1, GATA6, GHR, GIP, GLIPR2, GLT6D1, GMFB, GNAI3, GNL3L, GOLPH3, GPM6A, GPR3, GPR4, GPS2, GRID2, GRIN2B, GRM2, GSN, GZF1, H2BC17, HAMP, HDAC2, HEXB, HEYL, HHEX, HIF1A, HIPK1, HLA-DRB5, HMGA2, HMGB1, HMGN1, HNF4A, HRAS, HSF1, HSPA2, HTR1B, HTRA3, IDO1, IFIH1, IFNA2, IFNE, IFT20, IFT56, IFT88, IGF1, IGFBP2, IGFBP3, IHH, IKBKG, IL10, IL20, IL21, IL23A, IL27, IL5, IL6, ILK, INCA1, ING5, INHBA, INSL3, INSM1, IQGAP3, IQSEC1, IRS1, IRS2, ITGB7, ITPKB, ITPR2, JUP, KCNA2, KCNB2, KCNH1, KCNH5, KCNJ11, KCNJ12, KCNJ8, KCNMB3, KCNQ3, KDM4D, KLF7, KMT2E, KRT16, LAMP1, LARP6, LEP, LEPR, LEPROTL1, LGR5, LIF, LIM2, LIN7B, LMNA, LMOD3, LPAR3, LPAR4, LRP1, MAD1L1, MAGEL2, MAML1, MAP2, MAP2K1, MAP2K6, MAP6, MAP7D2, MAP7D3, MAPK3, MAPK7, MAPT, MAS1, MB, MCEMP1, MCMDC2, MED23, MELK, MEN1, MEPCE, MFAP4, MID1, MIF, MKKS, MLYCD, MMP8, MNAT1, MNDA, MOB2, MORC2, MPC2, MRPL36, MT-ND1, MT-ND4L, MT1E, MT3, MUC2, MYC, MYO15A, MYO5A, MYO9A, MYOZ2, NANOS1, NANOS2, NBEAL2, NCF1, NCOR1, NDST1, NDST2, NDUFA2, NECAB1, NEDD4L, NEFL, NIPSNAP2, NLGN3, NLRC3, NODAL, NPAP1, NPAS2, NPEPPS, NR1I3, NR4A1, NR5A2, NRCAM, NRP2, NTF4, NTRK1, NUP214, NUP98, OAT, OPA1, OPHN1, OPRK1, OPRM1, OR1J1, OR2J2, OR5F1, OR7D2, OXT, P2RY6, PABPC1, PAK3, PAM16, PARP10, PBX1, PCLO, PDE1B, PDPK1, PDXP, PDZK1, PDZRN3, PGR, PIH1D1, PITX2, PKD2, PLA2G2A, PLCB1, PLN, PLXNA3, PLXNB3, PNP, PNPLA3, POGZ, POLR2D, POLR2F, POM121, PON1, POR, POU4F2, PPARG, PPFIA1, PPFIA3, PPP1R14B, PRDX1, PRKAA2, PRKACA, PRKCD, PRKN, PROS1, PSAP, PSAPL1, PSEN1, PSMB4, PSMB7, PSMC2, PSMD10, PSMD12, PSME1, PSME2, PTDSS1, PTGFR, PTGR1, PTK2B, PTPN22, PTPRZ1, PXN, PYCARD, PYHIN1, QDPR, RAB41, RAG1, RAN, RASGRF1, RECQL5, REG1A, RHOA, RHOC, RHOV, RHOXF1, RIGI, RIMS1, RNASE10, RNF185, RNF5, ROCK2, RP1, RPS18, RPS3, RRAGD, RSAD2, RYR2, S1PR1, SAG, SAMD5, SASH3, SCD, SCRIB, SELE, SEMA3D, SENP5, SETD2, SFRP1, SHANK3, SHH, SIRPG, SIRT1, SIX4, SLC11A1, SLC1A6, SLC25A12, SLC25A6, SLC38A8, SLC44A4, SLC6A6, SLC7A11, SLC8A1, SLC9A1, SLC9A8, SLURP1, SLX1B, SMAD1, SMPD3, SNRPB, SOD1, SOX13, SOX4, SOX8, SOX9, SPIDR, SPINK6, SRSF6, SS18L1, SSC5D, SSNA1, STAT5B, STK4, STMN1, STRA8, SURF6, SYNGAP1, SYT15, SYVN1, TACR3, TAF10, TAP2, TAPT1, TARBP2, TBC1D14, TBK1, TBXA2R, TCF21, TFB1M, TFPI2, TGFB2, TGFB3, TICAM1, TICAM2, TLR9, TM9SF4, TMEM33, TMOD4, TNFSF14, TNFSF18, TNFSF4, TOMM22, TP53INP1, TPH1, TRABD2A, TRARG1, TREM2, TRIM39, TRIM5, TRIM54, TRIP12, TRPM4, TSC2, TSPO, TTN, TWIST1, TYMS, TYRP1, UBB, UBE2K, UBQLN1, UBR2, UBXN6, UFD1, UFL1, UMOD, UPP2, UQCRC2, URI1, USP1, VCL, VGF, VNN1, VPS35, WARS1, WASF1, WASL, WDR5B, WFS1, WNK1, WNT10B, WNT2, WNT3, WNT5B, WNT9B, XBP1, YWHAH, ZNF365
Column: bt-30-1-98-supple2.xlsx-GO_BP-Unnamed_232

Genes (569): A2M, AAAS, ABCG1, ABL1, ABL2, ABR, ACAA1, ACACB, ACAD10, ACSBG1, ACTR3B, ACVR2B, ADAM2, ADRB2, AGER, AICDA, AKR1C2, AKT1, ALDH3A1, ALKAL1, ALKBH1, ALKBH5, ANGPT2, ANKZF1, ANXA6, AP2A2, APOA1, APOH, ARF1, ARHGAP42, ARHGAP6, ARHGEF10L, ARIH1, ATF2, ATP13A2, ATP6V1B1, ATP6V1G1, ATP7A, ATRX, AXL, BAAT, BAD, BAHD1, BCAS3, BCHE, BCL10, BCL2, BCL2L1, BIRC2, BLOC1S3, BMP4, BOD1L1, BPHL, C1QTNF8, CAAP1, CACNA1D, CALM3, CALR, CAMK2G, CARD9, CARMIL1, CAV1, CAV2, CBL, CCDC88A, CCL3, CCNB1, CD200, CD244, CD274, CD3G, CD68, CDC23, CDC73, CDCA2, CDK1, CDK2AP1, CEACAM1, CENPX, CFLAR, CHAF1B, CHD7, CHMP4B, CLEC4G, CLIC4, CLSPN, COL21A1, COL7A1, CORO1B, CPT2, CSK, CT45A1, CTBP2, CTDSP1, CTSZ, CUL4A, CXADR, CXCL10, CXCL17, CXCL5, CXCL8, CYB5A, CYB5R3, CYBB, CYP1A2, CYTL1, DAB2, DAB2IP, DAND5, DAPL1, DCLK1, DDIAS, DDT, DDX6, DEFB114, DET1, DHRS7C, DIAPH1, DIXDC1, DLG4, DLL4, DNAH1, DNAJB13, DRD2, DRD3, DUSP1, DUSP18, DYNC1LI1, DYNLL1, EGFR, EIF2AK3, EIF4G1, ENO3, ENPP1, ENSA, EPB41L5, EPHA4, EPHB3, EPO, ERCC1, ERCC5, EREG, ESR1, EXO1, EXOC1, EXOC6B, EZH2, FABP1, FADD, FANCF, FBXL5, FBXO38, FGA, FGD2, FGF22, FGF6, FGFR1, FGFR4, FIG4, FLT4, FMN2, FMR1, FOXD1, FOXE1, FOXF1, FOXJ3, FOXO3, FOXO4, FOXP3, FPR1, FPR2, FZD5, GADD45A, GADD45B, GATA3, GATC, GBX2, GCA, GCFC2, GHRL, GLUD1, GNAO1, GPAT2, GPER1, GPM6B, GRB2, GRIP1, GRK2, GRN, GSG1L, GSK3A, GSK3B, GSTP1, GTF2H5, H2BC21, HAMP, HARS2, HBEGF, HIF1A, HJURP, HLA-G, HMGCR, HMOX1, HNRNPA2B1, HNRNPD, HPR, HRG, HSD17B3, HSFY2, HSP90AA1, HSPA1A, HTR1D, HUS1, IFNA4, IFNE, IGF1, IGF2, IGFBP4, IHO1, IKBKB, IKBKG, IL17B, IL1RN, IL21, IL4R, IL6, IMPA1, INCENP, ING3, INHA, INKA1, INO80, INPP5K, IRF1, IRF8, ISL1, ITGA1, ITGAM, JUN, KARS1, KCNA1, KCNA3, KCNAB2, KCNB1, KCNJ11, KCNJ13, KCNK6, KCNS1, KCNS3, KCNU1, KDM1A, KIF13B, KLF13, KLHL24, KLHL3, KMO, KPNA1, KRT81, LACRT, LAMTOR4, LATS2, LBP, LCA5, LCK, LEF1, LFNG, LIMK2, LIPC, LMTK2, LPAR1, LRP1, LRPAP1, LTB, LYZL6, MAD2L1, MAGEA2B, MAJIN, MAP2K7, MAP3K9, MAP6, MAP7, MAPK1, MAPK15, MAPK8, MAPKAPK5, MAPT, MARK1, MAX, MBD3L5, MCEE, ME1, MECOM, MED17, MEF2A, MELTF, METTL3, MFN2, MICALL2, MMAA, MMP1, MMP12, MORC1, MPC2, MRPL34, MRPS2, MT-ND3, MT-ND5, MT1F, MTCH2, MTM1, MTOR, MUC4, NAA15, NABP2, NALF2, NANOS3, NBDY, NCOA6, NCOR2, NDC1, NDUFA3, NDUFA9, NDUFAF2, NDUFS4, NEDD4L, NFAM1, NFATC4, NFE2L1, NMUR2, NOP53, NPAP1, NPFF, NPM1, NPRL3, NPTN, NR1H4, NR3C1, NRDC, NRG1, NRIP1, NRP1, NTRK1, NTRK3, NUP58, NXNL2, OBSL1, OCRL, OGG1, ONECUT2, OPHN1, OPN1SW, OPRD1, OPRM1, OR10A4, OR1B1, OR2H1, OR5AP2, OR8D4, OSM, OXSR1, P2RX4, P2RX7, PAFAH1B1, PAK1, PALS1, PARD6A, PARP14, PARP15, PARP6, PBX2, PDE5A, PELI3, PGF, PGP, PHF2, PHF24, PHF8, PINK1, PKP1, PLA2G10, PLAG1, PLCB1, PLEKHA1, PML, POLR2E, POLR2G, PON3, POU2F2, PPARD, PPARG, PPM1F, PPP1R9B, PPP2R1A, PRAG1, PRDX2, PRDX6, PRKAA1, PRKACA, PROC, PROK2, PSEN1, PSMA8, PSMB8, PSMC3, PSMD11, PSMD13, PSME1, PSME2, PSME4, PTAFR, PTCD2, PTEN, PTN, PTPRK, PTPRS, PYCARD, R3HDML, RAB13, RACGAP1, RANBP3L, RAPGEF1, RARS1, RASGRF1, RASGRF2, RASL10B, RBMXL1, RBPMS2, RC3H2, RCC2, RCHY1, RDH10, RECQL5, RELB, RELN, RFX2, RHOA, RILPL1, RIPK1, RNF128, ROBO1, RPL13A, RPL23, RPS19, RPS6KA5, RS1, RUNX3, RYR3, SACM1L, SASH1, SCFD2, SCGB1A1, SCN2A, SCOC, SCRIB, SELENON, SELENOS, SELL, SEMA3G, SET, SETDB2, SFPQ, SFRP2, SGSM1, SHANK3, SHH, SHPK, SIPA1L2, SIRT1, SIRT3, SIX4, SLC17A5, SLC1A7, SLC25A32, SLC26A3, SLC26A5, SLC39A1, SLC44A4, SLC45A3, SLC6A7, SLC8A3, SLFN11, SLITRK5, SLN, SMAD2, SMARCA4, SMARCC1, SMG7, SNCA, SND1, SNRPD3, SNX9, SOCS2, SOCS5, SOX10, SOX11, SOX8, SPIDR, SRSF1, SRSF7, SSH1, ST6GAL2, ST6GALNAC6, STAT5B, STOML2, STYXL1, SUN2, SUV39H1, SYK, SYNDIG1, SYPL2, SYT4, TAF15, TAPBP, TBXT, TFAP2A, TFRC, TGFB3, TGFBR1, THBS1, TIAM1, TICAM1, TMEFF2, TMOD3, TMOD4, TNFAIP3, TP53INP1, TP63, TRAF4, TRAK2, TRIM46, TRIM54, TRMT1, TRPM4, TRPV4, TSN, TUBG1, TWIST1, TXN, TYSND1, UBR4, UCK2, UGT1A8, UQCRFS1, USP44, VCAM1, VDAC2, VDR, VEGFA, VEGFD, VPS36, WAS, WASL, WNK2, WNT1, WNT2, WNT3, WNT4, WNT5A, WT1, WWC1, WWTR1, XBP1, XCR1, XRCC3, XYLT1, YWHAG, ZDHHC19, ZFP36L1, ZNRF3
Column: bt-30-1-98-supple2.xlsx-GO_BP-Unnamed_233

Genes (561): AASDHPPT, ABHD1, ABRAXAS1, ACER2, ACHE, ACMSD, ACSBG2, ACTN4, ACTR5, ADAMTS12, ADGRF3, ADNP, ADRB2, AK4, AKAP6, AKR1B1, AKT1, ALDH1A2, ALDH1B1, ANG, ANKRD54, ANPEP, ANXA1, ANXA2, ANXA7, AP3D1, APBB1, APC, APOBEC1, APOBEC3A, APOE, AQP1, ARHGAP20, ARHGAP28, ARHGDIA, ARID1A, ARL5B, ARX, ASAP1, ASH1L, ATF3, ATG101, ATIC, ATM, ATP11A, ATP5IF1, ATP6V1B2, ATRX, AVP, AXL, BABAM1, BARHL2, BBS2, BCAS3, BCL2, BCL3, BEX3, BIN2, BRAT1, BYSL, C1QBP, C2CD5, C5AR2, C9orf72, CACNA2D1, CACNG8, CALCA, CALM1, CAMK1D, CASK, CASP2, CBL, CBLB, CCL3L1, CCN2, CD247, CD34, CD55, CD74, CDC42EP4, CDC73, CDK1, CDK13, CDK5R1, CDT1, CHAMP1, CHMP1A, CITED1, CLASP1, CNNM4, COBL, CORO1B, CREBBP, CRIPTO, CRTC1, CRYAB, CSF1, CSF3, CSNK1D, CTF1, CTSB, CUX1, CUX2, CXCR4, CYP11A1, CYP1B1, CYP4F2, CYP7A1, DAB1, DAB2IP, DAG1, DAO, DDIT3, DDRGK1, DDX21, DDX3X, DEF8, DEFB115, DHX30, DIAPH1, DIAPH2, DKK1, DLL1, DMAC2, DMP1, DNAJB2, DNM2, DNM3, DRD1, DRD3, DTNBP1, DUSP1, DUSP2, DYNLL1, EDNRA, EGR1, EIF2AK2, EIF4G2, ELF1, EMP2, ENG, ENPP2, ENPP3, EPHA10, EPHA5, EPN2, EPS8, ERBB2, EREG, ERN1, ESR1, ESRRA, ETHE1, EXOC2, EXOSC2, EXOSC3, EZH1, EZR, F2RL1, FADD, FADS1, FANCD2, FANCG, FBXL2, FBXO45, FBXW7, FBXW8, FERMT1, FGB, FGF13, FGF8, FGFR2, FGG, FOXI1, FOXL2, FOXP3, FPR2, FSHB, FUT8, FZD4, GAR1, GDF15, GEMIN4, GFI1, GLUL, GORASP1, GPR173, GPR6, GPX1, GRB10, GRID2, GRIN1, GRIP1, GRM5, GRXCR1, GSK3A, GSK3B, GSN, GSTK1, GSTP1, GTF2IRD2, GTF3C4, H1-7, H2BC12L, H3C1, HEPACAM, HES1, HIF1A, HM13, HMOX1, HMX2, HNRNPD, HPGDS, HRAS, HRG, HRH1, HRNR, HSD17B2, HSP90AB1, HSPA1B, HTR1A, HTR2A, HYAL1, IFI27, IFNA5, IFT74, IFT88, IGF2, IGFBP6, IL10, IL17RA, IL18RAP, IL1B, IL6, IMPA2, INHBA, INPPL1, INS, IRF2, ITGA4, ITGB2, ITGB3, ITSN2, JAG1, KAT2A, KCNA4, KCNA5, KCNE1, KCNH5, KCNJ12, KCNJ14, KCNK3, KCNMB4, KCNS2, KIF14, KIF2A, KIF5B, KIRREL1, KPNB1, KRT82, L1CAM, LAMB1, LAMP3, LARP1, LBH, LCN2, LCN6, LDB1, LEP, LGALS1, LIME1, LPGAT1, LRFN4, LRP4, LRP6, LRRC15, LYN, MADD, MAP1LC3B, MAP3K10, MAP3K15, MAPK3, MAPK9, MAPT, MATN2, MAX, MC4R, MCF2, MCHR1, MED26, MEF2C, MEIKIN, MIA3, MITD1, MMD, MMP1, MMP2, MNDA, MOSPD2, MRPL32, MSTN, MT-ND5, MT-ND6, MT1G, MTOR, MUC19, MUC6, MVP, MYRIP, NAA10, NAA50, NAF1, NAV3, NCOA1, NDEL1, NDUFA13, NDUFA5, NDUFAF2, NEK4, NEUROD1, NFKBIE, NKX2-1, NKX2-3, NKX3-1, NOD2, NOG, NOLC1, NOX1, NOX4, NPPA, NPTN, NR1D2, NR1H4, NR1I2, NR5A1, NRARP, NRG1, NSD2, NSFL1C, NSG1, NSMCE2, NTRK2, NUP133, NUP98, NXNL2, OGDH, OGT, OPRL1, OR13F1, OR13H1, OR1L3, OR52A1, OR52L1, OR5F1, OSBP2, OTP, OXCT1, P2RX1, P2RX7, PAF1, PAFAH1B1, PAGR1, PAK1, PBX3, PCSK5, PDX1, PF4, PFN2, PGR, PHACTR4, PHOX2B, PIEZO2, PIK3R4, PIK3R5, PIM1, PINK1, PKDCC, PKP2, PLA2G2D, PLCD1, PLCL2, PLIN5, PNPT1, POLR2F, POLR2H, POT1, POU4F1, PPARA, PPARG, PPAT, PPEF2, PPIA, PPM1K, PPP2R2A, PRKAA1, PRKACA, PRKCE, PRKCG, PRMT8, PROM2, PROS1, PSEN1, PSMB9, PSMC4, PSMD12, PSMD6, PSME1, PSME2, PSRC1, PTBP1, PTEN, PTGER2, PTGIR, PTPRJ, PUM2, PXN, RAB11A, RAB11B, RAB8B, RANGAP1, RAPGEF2, RARA, RASSF2, RBL1, RBPJ, RDX, RECQL4, RELA, REST, RFPL1, RGMA, RGN, RNF128, RNF168, RNF2, RNF34, ROBO1, ROBO2, RPE65, RPRD1B, RPS20, RRM2B, RSPO3, RXRA, S100A7, SAMHD1, SASH1, SBNO2, SCP2, SCX, SDK2, SELP, SERPINB5, SETMAR, SETX, SFPQ, SGMS2, SH3KBP1, SH3RF2, SHLD2, SIM1, SIN3A, SIRT2, SKA2, SLC22A31, SLC25A12, SLC36A1, SLC39A11, SLC6A2, SLC6A8, SLC7A5, SLC9A1, SMAD3, SMAD4, SMC5, SMPD4, SMURF1, SNAI2, SNCA, SOCS3, SOCS5, SOX11, SOX9, SP5, SPI1, SPIDR, SPP1, SRC, SRD5A1, SSBP3, SSH2, STX12, STX3, SULF1, SVIP, SYNJ1, SYNPO2L, TAC1, TBX2, TBX20, TEAD2, TERF2IP, TFRC, TGFA, TGFB3, TGFBR2, THRAP3, THUMPD1, TLR2, TM7SF3, TMEM167A, TMEM38B, TMOD2, TMOD3, TMPRSS2, TMSB4X, TNFSF11, TPP2, TPPP3, TRIM39, TRIM5, TRIP11, TRPM4, TSLIG3A, TSNAX, TTLL1, TYMS, TYRO3, UBQLN4, UBTFL1, UGT1A9, ULK3, UMPS, UPP2, UQCRH, USP24, USP33, UTP11, VTCN1, WDR11, WDR19, WDR62, WDTC1, WFS1, WNK3, WNT1, WNT11, WNT5A, WT1, XCL1, XPO4, XYLT2, YTHDF2, YWHAG, ZBTB1, ZBTB7B, ZC3H8, ZEB1, ZFP36, ZNF16, ZNF746
Column: bt-30-1-98-supple2.xlsx-GO_BP-Unnamed_234

Genes (554): ABITRAM, ABL1, ACACA, ACADVL, ACAN, ACAT1, ACOX2, ACTC1, ACTR3B, ADA2, ADRA2B, AGO1, AGT, AICDA, AIMP1, AKT1, ALAD, ALDH3A1, ALG10B, ALOX5, ANKLE2, ANKRD53, ANKZF1, ANO5, ANXA1, ANXA7, AP1AR, APBB2, APOB, APOBEC3F, APP, AR, AREG, ARHGAP35, ARHGAP4, ARHGAP44, ARHGDIB, ARHGEF4, ARL2BP, ASPN, ASS1, ATAD2, ATF5, ATF6, ATP13A2, ATP2A2, ATP6V0E2, AUTS2, BABAM2, BAK1, BBC3, BBS4, BCL10, BCL2, BCL2L1, BCL2L12, BCL6, BEST4, BHMT, BIRC2, BMPR2, BOD1L1, BRAF, BRCA1, BRD7, BRSK1, C1QBP, C1RL, C6orf89, CACNB1, CACNG5, CACNG7, CAD, CADM4, CALCB, CALR, CAMK2A, CAMK2B, CAPRIN2, CASP2, CATSPER4, CBFA2T3, CBX8, CCDC71L, CCKBR, CCL4, CCN2, CCNB1, CDON, CDY1B, CEMIP, CEP72, CER1, CERS2, CHAF1B, CHD7, CHMP2B, CLASP1, CLDN17, CNBP, CNKSR3, CNTN4, COL7A1, COMMD9, CORO1B, CORO1C, COTL1, CRH, CSF1R, CTSG, CX3CL1, CXCR1, CXCR3, CYBA, CYLD, CYP19A1, CYP1A1, DAAM1, DAB2, DAOA, DBH, DDRGK1, DDX3X, DEFB116, DHX36, DHX9, DIS3L2, DLG1, DMRTA2, DMTN, DNAAF4, DOCK1, DRD4, DRD5, DSCAM, DTL, DUSP26, DUSP3, EGLN1, EGR2, EIF3CL, EIF5, ELFN1, ENG, ENPP3, EP300, EPHA6, EPHA7, EPO, ERBB2, ERBB3, ERCC3, ERRFI1, ETS1, EZH2, F11R, FADS3, FASN, FBLN1, FBXO22, FBXO43, FBXW11, FCHSD1, FFAR3, FGF2, FGF9, FGFR1, FGR, FHOD3, FIGNL1, FLG2, FMR1, FOLR1, FOXA1, FOXC1, FOXD3, FOXH1, FOXN1, FOXO1, FTH1, FYN, FZD5, FZD6, G3BP2, GADD45GIP1, GATA4, GDF3, GDF6, GLI1, GNAI2, GOLPH3L, GORASP2, GPER1, GPR27, GPRC5A, GPT2, GRAP2, GRB14, GRM7, GRN, GSDMD, GSK3B, GULP1, GXYLT1, H3-4, H3C4, HAUS6, HBB, HCK, HECTD1, HES1, HIF1AN, HIRA, HLA-G, HMGB1, HMGCR, HMGN3, HNRNPA1, HPS4, HRAS, HRH1, HSD17B4, HSF1, HSP90AA1, HSPA1A, HSPA1L, HTR1B, HTR2B, HYAL2, IFNA6, IGFBP3, IGFBP5, IGSF22, IL10, IL13, IL2, IL36B, INHBA, INPP1, INPP5B, INPP5D, INPP5K, INSR, IP6K1, IRF8, IRS2, ITGA2, ITGA6, ITGB1, ITIH5, JAK2, KAT2B, KCNA5, KCND1, KCNJ14, KCNJ15, KCNMA1, KCTD18, KDM3A, KDM4D, KIF11, KISS1, KIT, KLF4, KLK3, KLRK1, KMO, KRTAP26-1, LAMC2, LAX1, LDB1, LEF1, LEPROT, LGALS1, LGALS3, LGALS9, LHFPL4, LPIN1, LRFN3, LRP5, LXN, MACF1, MAP1LC3B2, MAP2K4, MAP2K5, MAP3K11, MAPK8, MAPK8IP2, MAPKAPK2, MARK2, MCF2, MCM2, MDM2, MED1, MED27, MEPCE, MET, MFHAS1, MINAR1, MKKS, MLN, MMD2, MMP2, MMP3, MOV10L1, MRPL11, MSH6, MT-ND6, MT1H, MT3, MTCH1, MTMR9, MUC1, MUL1, MYADM, MYC, MYLK2, MYO5B, MYOZ1, NAE1, NANOG, NANOS3, NCBP2, NCF1, NCK1, NCOA3, NDUFA6, NECAB1, NEDD4, NEUROD2, NEXMIF, NFE2L1, NKD1, NMB, NODAL, NTSR2, NUAK2, NUDT9, NUMB, NUP43, NUSAP1, OPRM1, OR1L1, OR1Q1, OR2AG2, OR56B1, OR5AP2, OTC, OVOL2, OXER1, P2RX1, PABPN1, PAF1, PAK1, PAK2, PALM3, PARP1, PARP6, PBK, PCBP1, PCDH12, PDCD4, PDP1, PDXDC1, PEBP1, PEX14, PFKFB2, PGAM5, PGBD5, PIK3CD, PIK3R1, PIN1, PLA2G3, PLCB1, PLPP3, PLXNB2, PLXND1, POFUT3, POLR2G, POLR2I, POU4F1, PPARA, PPM1L, PPP1R36, PPP3CA, PRDX2, PREX1, PRKCA, PRKCD, PRKCI, PRKG1, PRLR, PRMT6, PRNP, PRTN3, PSMB10, PSMC1, PSMC5, PSMD13, PSME2, PSMF1, PTAFR, PTEN, PTGER4, PTGS2, PTK2B, PTPN2, PTPN23, PTPRK, RAB11B, RAB22A, RAP1B, RAPGEF1, RARB, RB1CC1, RBX1, RC3H1, RC3H2, RDH10, REST, RICTOR, RIT2, ROBO2, ROCK1, ROR2, RORA, RPL26, RPS21, RPS3, RPUSD3, RTP1, RYR1, S100A14, S100A8, SBDS, SCAP, SCFD1, SCIN, SEC11A, SELPLG, SEMA3B, SEMA7A, SERPINB5, SERPINE2, SESTD1, SETD3, SETDB1, SFPQ, SFTPD, SH3GLB1, SHH, SHOC1, SIRT1, SIRT2, SIX1, SLC25A10, SLC25A27, SLC38A1, SLC39A1, SLC6A3, SLC6A9, SLK, SLX1A, SMAD5, SMARCAL1, SMARCD3, SMURF1, SMYD2, SNAPIN, SNX12, SNX5, SOD1, SOST, SOX17, SP1, SPAAR, SPDYA, SPEF1, SPG11, SPG7, SPHK1, SPOCK1, SPP1, SRF, SRGAP2, SSC5D, STAR, STK3, STK39, STOML2, STX4, SYF2, SYNJ2BP, SYPL2, SYT3, TACR2, TADA2B, TARM1, TBX3, TEK, TERB1, TERT, TESC, TESPA1, TGFB1, TGFBR1, TGFBR3, TIPE2, TLE5, TLR2, TLR3, TMED4, TMOD2, TMT1A, TMX1, TNC, TNF, TNFSF11, TNIP3, TNKS, TNPO1, TRAF2, TRAPPC10, TREM2, TRIM46, TRPM4, TTC39B, TYRO3, UBA52, UFL1, UPP1, USP25, VAV1, VCP, VMP1, VPS4A, VPS4B, WDTC1, WNK3, WNT11, WNT3A, WNT4, WNT5A, WNT6, WNT8A, WRN, XBP1, ZBTB17, ZBTB7B, ZFPM1, ZNF385A, ZP3, ZPR1, ZW10
Column: bt-30-1-98-supple2.xlsx-GO_BP-Unnamed_235

Genes (558): AARS1, ABCA4, ABL1, ACOX3, ACTN2, ADAM12, ADAM9, ADAMTS16, ADIPOQ, ADTRP, AGA, AGER, AGRN, AGT, AGTR1, AHR, AIM2, AKT2, ALDH7A1, ALOX15, ANAPC13, ANGPT1, ANK3, ANO7, ANXA3, ANXA7, APAF1, APEX1, APLF, APOA1, ARHGAP21, ARHGEF26, ARHGEF3, ARMC8, ARSB, ASAH1, ASAH2, ASH1L, ATF4, ATP1A2, ATP6V1A, B3GNT9, BACE1, BAG5, BAIAP2L2, BCL2, BCL2A1, BCL3, BCL6, BECN1, BHMT, BIN1, BIRC3, BLM, BLNK, BMP2, BMP7, BOLL, BRAF, BRINP1, BTNL9, BUB3, C18orf54, C2CD3, C6orf89, CACNA2D2, CACNB2, CACNG4, CALCR, CAMK1D, CAND2, CAPN3, CARMIL1, CASP3, CASQ1, CAV3, CBLC, CCL5, CCNA2, CCNE1, CCNYL1, CD151, CD2AP, CD320, CD4, CD63, CDH1, CFAP43, CHMP2A, CHMP6, CHST8, CIC, CIDEB, CLCF1, CLDN18, CLEC7A, CNOT6, CNOT9, CNTN2, COL16A1, COPS7A, CRB2, CRHBP, CRIP1, CROT, CSF2, CSK, CSNK2B, CTH, CTSK, CUL1, CX3CR1, CXCL12, CXCR2, CYBB, CYP11B1, CYP17A1, CYP1A2, CYP1B1, DDX11, DEFB119, DGKQ, DICER1, DLL1, DMD, DMTN, DNAJA3, DNAJB2, DOCK2, DPH3, DRD5, DUSP4, ECPAS, EFNA1, EGLN1, EIF5A, ELOVL6, EPHA1, EPHA8, EPPIN, EPS8, ERBB4, ERCC4, ESR1, ETF1, EXOC7, EZH2, F2, FABP4, FASTKD3, FAT4, FBXO10, FBXO22, FEN1, FFAR2, FGF10, FGF3, FGF9, FGFR3, FIP1L1, FKBP1A, FKBP1B, FMN1, FN1, FOLR1, FOLR2, FOXA1, FOXD1, FOXE3, FOXF1, FOXO3, FURIN, FUT7, FZD2, FZD3, FZR1, GAPDH, GAS2L3, GCNT1, GDF2, GDF5, GDPD2, GEM, GFI1, GIT1, GKAP1, GNAS, GNG12, GOLGA3, GOLPH3, GPR156, GRHL3, GRIN1, GRK2, GSN, H3C3, H4C9, HACD4, HBEGF, HGF, HIP1R, HIPK2, HLX, HM13, HMGCR, HMOX1, HNF1B, HNRNPA2B1, HOOK2, HPN, HS3ST6, HSF1, HSP90AA1, HSP90AB1, HSPA1B, HSPD1, HTR2A, HTR2C, IBTK, ICOSLG, IFI35, IFNA7, IGFBP5, IGHMBP2, IHH, IL12B, IL1A, IL37, ILDR2, ILK, INHBB, INS, INSIG1, IRF1, IRS2, ISL1, ITGA2B, ITGA3, ITGB1, ITPK1, ITPKA, ITSN2, KANK1, KARS1, KAT2B, KCNA5, KCNA6, KCND2, KCNJ16, KCNK1, KCNMB1, KCNMB4, KCNS3, KIF26B, KIFC1, KIT, KRT20, KRT83, LAMTOR3, LBP, LDB1, LEF1, LEP, LGALS3, LGALS9, LHX3, LIF, LIMK1, LIN28B, LMOD2, LOC102724971, LOXL3, LPAR3, LPIN1, LRP6, M1AP, MAB21L1, MAF, MAFB, MAP3K5, MAPK14, MAPK7, MAPK9, MCM3, MCM9, MDC1, MDFIC, MED7, MEF2C, MELTF, MFRP, MICALL2, MIER3, MILR1, MINDY3, MKS1, MLST8, MLYCD, MMP3, MMP7, MNAT1, MOCS1, MPHOSPH8, MRPL9, MT-CYB, MT1M, MTR, MUC2, MYC, MYLIP, MYOCD, MYOG, MYORG, MYOZ1, NAA16, NAE1, NAT10, NCKIPSD, NDE1, NDUFA7, NEDD4L, NF1, NFE2L2, NIM1K, NKAIN2, NKX2-3, NKX6-3, NOL12, NOS2, NOTCH1, NPC1, NR2F2, NR3C1, NRIP1, NRK, NRP2, NSF, NTSR1, NUB1, NUP35, NUP93, OAS2, ODAM, OR1J2, OR52B6, OR52L1, OR8G3, OSGEP, OTUD4, OTUD7A, P2RX1, P2RX7, P2RY12, PAK3, PARVA, PATL1, PCBP2, PCDH8, PDXK, PFKFB1, PFKM, PFN1, PHOX2B, PI4K2B, PICALM, PID1, PIK3CA, PIK3CB, PIK3R1, PIK3R2, PITX1, PLEKHA5, PLPPR4, POC1A, POFUT2, POLR2H, POLR2J, POU4F2, PPARA, PPEF1, PPID, PPP1R16B, PPP2CB, PPP3CB, PRCP, PRDM8, PRKCD, PRKCE, PRNP, PROX1, PSEN1, PSMC1, PSMC2, PSMC6, PSME1, PSMF1, PTEN, PTGER3, PTGER4, PTGR1, PTGS2, PTH, PTK2B, PTN, PTPN6, PTPRO, PYCARD, RAB1B, RAB8A, RANBP17, RARG, RARRES2, RBM46, RBM8A, RBPJ, RC3H1, RCN3, RDH11, RERG, RGS2, RHOA, RHOT2, RIGI, RIMKLA, RINT1, RNF112, RNF115, RORA, RORC, RPA4, RPL23, RPL26L1, RPS23, RPS27A, RPS6KB1, RRAGC, RS1, RSPH1, RSPO2, RYR3, S100A14, S100A9, SAMD14, SAMHD1, SAMSN1, SART1, SCRIB, SEC16A, SEH1L, SEMA3F, SEMA5B, SERPINC1, SERPIND1, SESN2, SF3A2, SIRT1, SIRT2, SLC12A5, SLC25A12, SLC25A5, SLC39A5, SLC47A2, SLC6A11, SLC6A4, SLC7A11, SLC9A9, SMC1A, SMC6, SMO, SMPDL3B, SNAP25, SNTA1, SNW1, SNX6, SOAT2, SOS1, SOX2, SP100, SPESP1, SPG11, SPP1, SPRED2, SPTSSA, SRC, SRGAP2, SRI, SRR, ST8SIA6, STING1, STK4, STMN1, STMN3, STOM, STRA8, SULT1A2, SUPT6H, SYF2, SYNJ2, TBATA, TBX4, TCAP, TENT4B, TFDP1, TFRC, TGFB2, TGFBR2, THBS1, TIMELESS, TLR4, TLR8, TMEM38B, TMEM88, TMF1, TMTC3, TMUB1, TNFAIP3, TOP2A, TRADD, TRAF6, TRAM1L1, TREM1, TRERF1, TRMT13, TRPM4, TRPV5, TSC1, TYSND1, UBB, UBE2B, UBE3A, UBQLN2, UGT1A1, UHRF1, UNC119, UNC5CL, USE1, USP4, VAMP7, VAMP8, VCP, VPS28, VTCN1, WASHC2C, WLS, WNT10B, WNT11, WNT16, WNT7B, WT1, WWC1, XDH, XPA, XXYLT1, YY1, ZBTB32, ZC3H7A, ZEB2, ZMYND8
Column: bt-30-1-98-supple2.xlsx-GO_BP-Unnamed_236

Paper: PMC8724844 (part 78 of 138)
